Paper: PMC7754005
Gene lists read by software from the paper's tables and supplementary files (Rummagene). Names were converted to human gene symbols, whatever the organism studied; row order is not kept.

Column: JCMM-24-14128.nxml--Gene
Caption: was acquired after an overnight fast. Two hours later, the blood was centrifuged for **1**  PCR primers for prognosis‐related genesGAPDHSCG5CRYBA2CPECHGB
Genes (5): CPE, CHGB, CRYBA2, SCG5, GAPDH
